Paper: PMC11876354
Gene lists read by software from the paper's tables and supplementary files (Rummagene). Names were converted to human gene symbols, whatever the organism studied; row order is not kept.

Column: 41698_2025_848_MOESM2_ESM.pdf-0-ABCF1
Genes (45): ACTB ACVR1B ACVR2A ACY1 AKAP1 ALDOA AMBP ANXA1 API5 APOL6 APP ASL ATP2A2 ATP5F1D ATP5ME AXIN1 B2M BAD BATF BBC3 BCL2L1 BIRC3 BLNK BMP2 BRD7 C1QBP CAPN2 CARD11 CASP10 CASP8 CBLC CCL20 CCL28 CCND1 CD164 CD24 CD44 CD46 CD47 CD55 CD58 CD59 CD63 CD9 CDC25B

Column: 41698_2025_848_MOESM2_ESM.pdf-1-CDH1
Genes (49): CDH3 CDK4 CDKN1A CEACAM1 CEACAM6 CEBPB CFB CKLF CMTM6 COL17A1 COX4I1 COX5B COX6A1 COX6B1 CPSF7 CRABP2 CREB3L1 CTSH CTSS CXADR CXCL1 CXCL16 CXCL5 CXCL6 CXXC5 DDIT4 DEFB1 DMBT1 DPP4 DSP DST DTX3L DTX4 DUSP5 DUSP6 E2F4 EDN1 EFNA1 EFNA5 EGFR ELOB EPCAM EPHA2 ERBB2 ERO1A F2RL1 FADD FBP1 FGFR3

Column: 41698_2025_848_MOESM2_ESM.pdf-2-FGFR4
Genes (49): FH FLNB FOS FOXA2 G6PD GDF15 GNA11 GNG12 GOT1 GOT2 GPI GPX4 GRB2 GRB7 GTF3C1 H3-3A H3-5 H3C10 HDAC1 HES1 HIF1A HK1 HK2 HLA-A HLA-B HLA-C HLA-F HMGA1 HSPA1A HSPB1 IDH1 IDH2 IFI27 IFI35 IFI6 IFNGR2 IL13RA1 IL1RAP IL1RN IL2RG IL32 IL4R IRAK1 IRF3 IRF7 IRF9 ISG15 ITCH ITGA2

Column: 41698_2025_848_MOESM2_ESM.pdf-3-ITGA3
Genes (48): ITGA6 ITGB4 ITGB6 ITGB8 JUN JUNB JUP KLF4 KMT2C KRAS KRT10 KRT17 KRT18 KRT19 KRT7 LAMA3 LAMA5 LAMB3 LAMC2 LAMP1 LCN2 LFNG LGALS3 LGALS9 LIF LRP5 LTBR LY6E LYZ MAPK1 MAPK3 MCM4 MCM7 MDM2 MECOM MET MIF MLPH MMP1 MMP7 MRPL19 MSRB2 MST1R MUC1 MUC4 MX1 NDUFA1 NDUFA12

Column: 41698_2025_848_MOESM2_ESM.pdf-4-NDUFA13
Genes (49): NDUFA2 NDUFA6 NDUFA7 NDUFB1 NDUFB10 NDUFB11 NDUFB4 NDUFS7 NDUFS8 NECTIN2 NFE2L2 NFKB2 NRAS NT5E OAS1 OAS3 P4HA2 PARP4 PCNA PDZK1IP1 PFKFB3 PHGDH PIK3CB PIK3R2 PKM PKP3 PLA2G10 PLAUR PLD1 POLB POLR2A POLR2H POU5F1 PPL PPP2CB PPP2R1A PPP3CA PRKDC PROM1 PSEN1 PSMB10 PSMB5 PSMB7 PSMB8 PSMB9 PSMC4 PSMD7 PUM1 PVR

Column: 41698_2025_848_MOESM2_ESM.pdf-5-PYCARD
Genes (49): PYCR2 RAC1 RB1 RBX1 RHOA RHOB RIPK3 SAA1 SAMD9 SDHA SERINC2 SERPINA1 SERPINB5 SFN SHC2 SIGIRR SLC1A5 SLC2A1 SLC7A5 SMAD3 SMARCA4 SMC1A SMC3 SMPD3 SOD1 SOX9 SPINK1 SPP1 SPRY2 STAG2 STAT1 STAT6 TACSTD2 TAP1 TAP2 TAPBPL TBL1XR1 TECR TFRC TMEM45B TMPRSS2 TNFRSF10A TNFRSF10B TNFRSF11B TNFRSF12A TNFSF10 TOLLIP TRAF7 TRIM21

Column: 41698_2025_848_MOESM2_ESM.pdf-6-TWF1
Genes (5): UBC UBE2C UQCR11 UQCRQ ZC3H12A

Column: 41698_2025_848_MOESM2_ESM.pdf-7-ABCF1
Genes (38): ACTB ACVR1B ACY1 ADGRE5 ADM AKAP1 AKT1 AKT2 ALDOA AMBP ANGPTL4 ANXA1 API5 APP ASL ATG16L1 ATP2A2 ATP5F1D ATP5ME AXIN1 B2M BAD BATF BAX BBC3 BCL2L1 BCOR BIRC3 BLNK BLVRA BMP2 BRD7 C1QBP C6 CAPN2 CARD11 CASP10 CBLC

Column: 41698_2025_848_MOESM2_ESM.pdf-8-CCL20
Genes (49): CCL28 CCND1 CD164 CD24 CD44 CD46 CD47 CD55 CD58 CD59 CD63 CD9 CDH1 CDH3 CDK4 CDK6 CDKN1C CEACAM1 CEACAM6 CFB CKLF CLU CMTM6 CNOT2 COL17A1 COL27A1 COX4I1 COX5B COX6A1 COX6B1 CRABP2 CREB3L1 CRP CTNNB1 CTSH CTSS CXADR CXCL1 CXCL16 CXCL5 CXCL6 CXCL8 CXXC5 DDIT4 DEFB1 DMBT1 DPP4 DSP DST

Column: 41698_2025_848_MOESM2_ESM.pdf-9-DTX3L
Genes (49): DTX4 DUSP6 EDN1 EFNA1 EFNA5 EGFR EIF2AK2 ELOB EPCAM EPHA2 ERBB2 ERO1A F2RL1 FADD FBP1 FGF19 FGFR3 FGFR4 FH FLNB FOS FOXA2 FOXJ1 G6PD GDF15 GNA11 GNG12 GOT1 GOT2 GPI GPX4 GRB2 GRB7 H3-3A H3-5 H3C2 HDAC1 HDAC11 HDAC2 HES1 HHEX HK1 HK2 HMGA1 HSPA1A HSPB1 ID1 IDH1 IDH2

Column: 41698_2025_848_MOESM2_ESM.pdf-10-IER3
Genes (48): IFI27 IFI35 IFI6 IFIT3 IFNGR2 IL13RA1 IL1RAP IL1RN IL4R IRAK1 IRF3 IRF9 IRS1 ISG15 ITGA2 ITGA3 ITGA6 ITGAV ITGB4 ITGB6 ITGB8 ITPK1 JUP KLF4 KRAS KRT10 KRT17 KRT18 KRT19 KRT7 LAMA3 LAMA5 LAMB3 LAMC2 LAMP1 LCN2 LEFTY1 LFNG LGALS3 LGALS9 LIF LRP5 LTBR LY6E LYZ MAP2K2 MAPK1 MAPK3

Column: 41698_2025_848_MOESM2_ESM.pdf-11-MAVS
Genes (48): MCM7 MECOM MET MIA MIF MLPH MMP1 MMP7 MNX1 MRPL19 MSRB2 MST1R MUC1 MUC4 MX1 NDUFA1 NDUFA12 NDUFA13 NDUFA2 NDUFA6 NDUFA7 NDUFB1 NDUFB10 NDUFB11 NDUFB4 NDUFS7 NDUFS8 NECTIN1 NECTIN2 NSD2 NT5E OAS1 OAS3 OASL PARP4 PCK2 PCNA PDZK1IP1 PEBP1 PFKFB3 PHGDH PIK3CB PIK3R2 PKM PKP3 PLA2G10 PLAUR PLD1

Column: 41698_2025_848_MOESM2_ESM.pdf-12-POLR2A
Genes (49): POLR2H POU5F1 PPL PPP2CB PPP2R1A PPP3CA PRDX5 PRKCA PRKCD PRKDC PROM1 PSEN1 PSMB10 PSMB5 PSMB7 PSMB8 PSMB9 PSMC4 PSMD7 PUM1 PVR PYCARD PYCR2 RAB7A RAC1 RB1 RFC4 RHOA RHOB RIPK3 RORC RPL23 SAA1 SAMD9 SERINC2 SERINC3 SERINC5 SERPINA1 SERPINB5 SFN SIGIRR SIN3A SLC1A5 SLC25A1 SLC2A1 SMAD3 SMARCB1 SMC1A SMPD3

Column: 41698_2025_848_MOESM2_ESM.pdf-13-SOD1
Genes (31): SOX9 SPINK1 STAG2 STAT1 STAT6 TACSTD2 TAP1 TBL1XR1 TECR TFRC TMEM45B TMPRSS2 TNFRSF10A TNFRSF10B TNFRSF11B TNFRSF12A TNFSF10 TOLLIP TPI1 TPM4 TPR TRAF7 TRIM21 TWF1 U2AF1 UBB UBC UQCR11 UQCRQ VTCN1 ZC3H12A

Column: 41698_2025_848_MOESM2_ESM.pdf-14-A2M
Genes (8): ABL1 ACTA2 APOE ATG7 ATM ATRX AXIN2 AXL

Column: 41698_2025_848_MOESM2_ESM.pdf-15-BAGE
Genes (47): BAIAP3 BCL2 BMP5 BRD4 C1QA C1QB C1R C1S C3 C3AR1 C4B C7 CACNA1D CACNA1H CACNA2D1 CALML3 CASP12 CBL CCL15 CCL18 CCL19 CCL2 CCL4 CCL5 CCND2 CD14 CD163 CD209 CD276 CD34 CD37 CD3D CD4 CD40 CD53 CD68 CD74 CD79A CD81 CD86 CD99 CDH11 CLEC14A CLEC5A CLEC7A COL11A1 COL1A1

Column: 41698_2025_848_MOESM2_ESM.pdf-16-COL1A2
Genes (47): COL3A1 COL5A1 COL5A2 COL6A3 COMP CPA3 CREB5 CSF1R CSF2RB CST2 CT45A1 CTSL CXCL12 CXCL14 CXCL2 CXCR4 CXCR5 DAB2 DDB2 DGLUCY DIPK2B DLL1 DTX1 DTX3 DUSP2 ECSIT EGR1 EGR2 ELK1 ENG ERG ETS1 EYA1 F13A1 FAP FCER1G FCGR1A FCGRT FGF6 FGFR1 FLNA FN1 FYN FZD2 FZD7 GABPA GADD45B

Column: 41698_2025_848_MOESM2_ESM.pdf-17-GAS1
Genes (48): GATA2 GIMAP6 GLI1 GLI3 H3C8 HLA-DMB HLA-DOA HLA-DPA1 HLA-DQA1 HLA-DQB1 HLA-DRA HLA-DRB3 HLA-DRB4 HLA-G HSD11B1 HSPA6 ICAM2 ICAM3 ICOSLG IFI16 IGFBP3 IGLL1 IL10RA IL11RA IL12RB1 IL1R1 IL21R IL7R INPP5D ITGA1 ITGA5 ITGAM ITGAX ITGB2 JAK3 JAM3 JAML KRT14 KRT5 LAIR1 LAIR2 LAT LEF1 LOXL2 LRP1 LRRC32 LTBP1 LY86

Column: 41698_2025_848_MOESM2_ESM.pdf-18-MAF
Genes (48): MAGEA12 MAGEA4 MAGEC1 MAP3K12 MAP3K14 MAP3K5 MBNL1 MCAM MERTK MFGE8 MMP11 MMP9 MRC1 MS4A6A MYCT1 NANOG NDUFB7 NF2 NFAM1 NFATC3 NFATC4 NGFR NOG NOS3 NOTCH1 NOTCH3 NR3C1 NR4A1 NRP1 NTF3 NUMBL NUPR1 OLFML2B PDGFC PDGFRA PDGFRB PDPN PECAM1 PIM1 PLAU POU2AF1 PRC1 PRDM1 PRKAA2 PRKAR1B PTCRA PTEN PTPRC

Column: 41698_2025_848_MOESM2_ESM.pdf-19-PVRIG
Genes (49): RAD51C RAD52 RAF1 RASA4 REL REN REPS1 RGMB RIMKLB RNLS RORA RPL7A RPS6 RSAD2 RYBP SERPING1 SERPINH1 SETBP1 SF3B1 SFRP2 SFRP4 SGK1 SHC1 SIGLEC1 SIRPA SLAMF1 SLAMF6 SLC11A1 SLC16A2 SMAD4 SOCS3 SOS1 SOX2 SPANXB1 SPIB SPN SPRY1 SPRY4 SSX1 STAT2 STK11IP SYCP1 TCF3 TCF7L1 TGFB1 TGFB3 THBD THBS1 THBS4

Column: 41698_2025_848_MOESM2_ESM.pdf-20-THY1
Genes (24): NCOR2 TIAM1 TIE1 TLR2 TLR7 TNF TNFAIP3 TNFRSF1B TNFSF12 TTR TYK2 TYMP UBA7 VCAN VEGFB WIF1 WIPF1 WNT2 XCR1 XPA ZBTB16 ZEB1 ZEB2 ZIC2

Column: 41698_2025_848_MOESM2_ESM.pdf-21-A2M
Genes (16): ABL1 ACTA2 ARID1B ATG7 ATM ATRX AXIN2 AXL BAGE BCL2 BMP5 BRD2 BRD4 C1QA C1QB C1R

Column: 41698_2025_848_MOESM2_ESM.pdf-22-C1S
Genes (48): C3 C3AR1 C4B C7 CACNA1H CACNA2D1 CALML3 CASP12 CBL CCL15 CCL18 CCL19 CCL2 CCL4 CCL5 CCND2 CD14 CD163 CD209 CD276 CD34 CD37 CD3D CD4 CD40 CD53 CD68 CD74 CD79A CD81 CD86 CD99 CDH11 CHIT1 CLEC14A CLEC4E CLEC7A COL11A1 COL1A1 COL1A2 COL3A1 COL5A1 COL5A2 COL6A3 COMP CPA3 CREB5 CSF1

Column: 41698_2025_848_MOESM2_ESM.pdf-23-CSF1R
Genes (47): CSF2RB CST2 CT45A1 CTSG CTSL CXCL10 CXCL12 CXCL14 CXCR4 DAB2 DDB2 DIPK2B DLL1 DNMT1 DTX1 DTX3 DUSP1 DUSP2 EGR1 EGR2 ELK1 ENG ENO1 ERG ETS1 EYA1 F13A1 FAP FCER1G FCGR1A FCGRT FGF10 FGFR1 FLNA FN1 FSTL3 FYN GADD45A GADD45B GAS1 GATA2 GIMAP6 GLI1 GLI3 GPT HLA-DMA HLA-DMB

Column: 41698_2025_848_MOESM2_ESM.pdf-24-HLA-DOA
Genes (48): HLA-DPA1 HLA-DQA1 HLA-DQB1 HLA-DRA HLA-DRB3 HLA-DRB4 HLA-G HSD11B1 HSPA6 ICAM1 ICAM2 ICAM3 ICOSLG IFI16 IFITM2 IFNGR1 IGFBP3 IGLL1 IL10RA IL11RA IL12RB1 IL1R1 IL21R IL2RG IL6ST IL7R INPP5D IRF8 ITGA1 ITGA5 ITGAM ITGAX ITGB2 JAK3 JAM3 JAML KRT14 KRT5 LAIR1 LAIR2 LAT LCP1 LEF1 LOXL2 LRP1 LRRC32 LTBP1 LY86

Column: 41698_2025_848_MOESM2_ESM.pdf-25-MAF
Genes (49): MAGEC1 MAP3K12 MAP3K14 MAPKAPK2 MBNL1 MCAM MDM4 MERTK MFGE8 MICA MLLT3 MMP11 MRC1 MS4A6A MYCT1 NANOG NDUFA3 NDUFB7 NDUFB8 NFAM1 NFATC3 NFATC4 NFKBIA NGFR NLRC5 NOS3 NOTCH1 NOTCH3 NR3C1 NR4A1 NRP1 NTF3 NUMBL NUPR1 OLFML2B P4HA1 PDGFRA PDGFRB PDK1 PDPN PECAM1 PIM1 PLA2G1B PLAU PLOD2 POU2AF1 PRDM1 PTCRA PTEN

Column: 41698_2025_848_MOESM2_ESM.pdf-26-PTPRC
Genes (49): PVRIG RAC3 RAF1 RASA4 RBL2 REL REN REPS1 RGMB RICTOR RIMKLB RNLS ROCK1 RORA SERPING1 SERPINH1 SETBP1 SF3B1 SFRP2 SFRP4 SGK1 SHC1 SIGLEC1 SIRPA SLAMF1 SLAMF6 SLAMF7 SLC11A1 SLC16A2 SMAD4 SOCS3 SOD2 SOS1 SOX2 SPIB SPN SPRY1 SSX1 STAT2 STAT3 STK11IP TBXAS1 TCF7L1 TGFB1 TGFB3 THBS1 THBS4 THY1 TIAM1

Column: 41698_2025_848_MOESM2_ESM.pdf-27-TIE1
Genes (23): NCOR2 TLR2 TLR7 TNF TNFAIP3 TNFRSF1B TNFSF12 TRAF6 TTR TYK2 TYMP UBA7 VCAN VEGFB WIF1 WIPF1 WNT2 XCR1 XPA ZBTB16 ZEB1 ZEB2 ZIC2

Column: 41698_2025_848_MOESM3_ESM.pdf-0-CLU
Genes (20): BAX C7 CACNA1D CD14 DDB2 DTX3 FBP1 GABPA GOT1 HLA-DRB5 IL7R LCN2 MDM2 PRKACB PRKCD RPS27A RPS6 SGK1 SLC16A1 ST6GAL1

Column: 41698_2025_848_MOESM3_ESM.pdf-1-IL32
Genes (9): ACTB BRD2 H3C10 IRF7 MMP11 NDUFB4 TPM1 TUBB TYMP

Column: 41698_2025_848_MOESM3_ESM.pdf-2-IRF9
Genes (11): ACTA2 CIC HDAC2 MFGE8 NFKB2 RBX1 RELB SF3A1 TACSTD2 TBC1D10B VEGFB

Column: 41698_2025_848_MOESM3_ESM.pdf-3-SLC25A1
Genes (13): AKT1 CLEC5A CRABP2 DEFB1 EIF2AK2 HDAC2 MCAM NDUFB10 OAS3 RAD21 TACSTD2 TUBB U2AF1
